Paper: PMC8256766
Gene lists read by software from the paper's tables and supplementary files (Rummagene). Names were converted to human gene symbols, whatever the organism studied; row order is not kept.

Column: sjph-60-145.nxml--Domain
Caption: Bivariate analyses showed that some variables were associated with different domains (**Table 2**)  Associations between patient safety culture and the characteristics of respondentsABC1C2C3C4D1D2D3EG1
Genes (6): C4A, PRB3, C2, DIO2, C3, DIO3
